Source: Rummagene, which extracts columns of genes from supplementary tables. Genes are given as human symbols even where the study used another organism, and not in the table's order.

Genes (1512): ADGRE2, PGR, RUNX3, ZDHHC23, CLEC5A, TLCD3B, MCM4, OGDHL, ANK3, HPCAL1, LRRC8E, REV3L, GINS2, RBL1, KIF23, FHOD3, TCF7, TOPBP1, H1-1, TKT, TINAGL1, PRKCQ, FAM20A, IQCC, ADAMTS8, CFAP58, TIPE3, SLC2A9, ANOS1, NID2, PTTG1, MARCKS, ZWILCH, MCM5, GLIS3, CHST6, HSPB7, ORC6, IL10RA, NUP210, CXCL10, FXYD1, OIP5, CDCA7L, STAG3, SESN1, MGAT5B, MMP3, IL2RG, KANK3, MYL4, SLC22A15, GALNT10, ANKRD9, SIX3, AKAP1, HOXC10, CYP2S1, C21orf58, EFNA5, ULBP1, CXCL1, SYT12, PRKDC, PRG4, APOE, CDCA3, MASTL, CCDC80, PDGFA, REEP2, FUT8, CXCL5, CDH12, ABCA13, KCTD16, ANPEP, PKIA, DMRTA2, SCD, SLC4A7, CLVS2, BEGAIN, EMC9, GREB1, F2RL2, SLC12A5, B4GALNT1, LCP2, ABTB3, KATNAL2, SLC43A3, SLC5A12, CDH1, ISL1, ECE2, DEPDC1B, GALNT18, CENPA, EVI2B, ERI2, ESCO2, CDK2, MAFB, ADM2, FAM184A, KIF22, BCAR3, TRIM14, CENPI, HMMR, SLC9C2, TRIM46, TP73, SUCLA2, MTCL1, KRT7, MYO3A, SP140, IL33R, LOXL1, SLFN13, USP1, SH2D2A, TAGLN, WDR49, PIK3AP1, MSH2, DLX5, SOX9, NPL, COL11A2, GDF10, CSRP2, SOX6, CYS1, ZNF367, ANO3, MT1A, TSPAN7, MAD2L1, TCHH, AGT, STIL, FRMPD4, TFAP2A, SPRY2, DNAJC22, CDC45, HRC, CEP72, TYMP, ZBED3, ANP32E, CCL3L3, SLC5A7, CHAC2, LIFR, TMEM255A, THBS4, STEAP1, COL19A1, KIFC1, BICDL2, PSRC1, LRRC4B, DDIAS, DCDC1, GMNN, ZMAT3, ACP2, NMU, CHAF1B, DNAH5, JPT1, HEY2, H2AC11, EEIG2, UHRF1, HS3ST3B1, MAP4K1, ADAM32, ZNF385A, SUV39H2, PBX4, RASSF6, RRM1, TOP3A, KCNMA1, SHANK3, SPAG4, CCDC152, VEPH1, OLR1, TUFT1, TFEC, ATP8B3, PTPN22, HK2, GRHL1, HTR2B, TOP2A, CHRDL1, FANCG, ZNF726, SEMA3A, RASEF, H4C8, TRIM59, ARHGEF3, TMEM37, MRPL37, FBXL16, NTNG1, LTBP4, SYTL4, SERINC2, RTKN2, AIG1, TXLNB, ZFP69B, CAMK2A, ITGB3BP, CNN1, TFR2, HLF, PTCH1, SBSPON, PRR11, APBA2, CEP131, CHD5, RANBP3L, SLCO2A1, PDE2A, DNA2, PLK4, RNASEH2A, RDH10, XYLB, CCDC34, ATF5, SORBS1, ADAMDEC1, HAP1, PTGS2, SPHK1, DMTN, PBK, ZIC2, CCNA2, FOXD1, UBE2S, TMEM108, CENPL, ARX, SPINK13, SLCO1C1, RSPO3, HORMAD1, HSD11B2, FOXO1, CHRDL2, ADRA1D, HAPLN2, SBK1, EXO1, MRO, RFC2, THEMIS2, SYN1, BANK1, SPSB4, KCNB2, TRABD2A, IRX3, CENPQ, ITPKB, DOCK5, SPRY1, BMP2, NEK2, SHANK2, RAC3, TMPO, SLC10A4, MNS1, SCUBE3, TK1, MAT2A, NMNAT2, SLC20A1, FAM174B, FOXG1, TEX15, MYEF2, ASRGL1, CACNG4, MELK, HMGB3, C1QB, USHBP1, GNB4, ABCB4, ESPL1, SGIP1, PRRG4, STON1, TNFSF13B, IQUB, CRHR1, IFI30, LHX9, GABRA4, LEFTY2, RNFT2, ARL4C, SELP, IGF2BP2, CDC50B, PNMA2, PAX9, EZH2, TMEM132C, CSTA, KIF11, PAFAH1B3, APBB1IP, TSPAN33, E2F2, VAMP8, POLA2, CYP4X1, ST6GALNAC5, KIF15, LTB, DIAPH1, CCR5, INCENP, PATL2, PKMYT1, PRPH, NDRG2, ADCY7, ADAMTSL5, TRAIP, SLFN11, UBL3, ZNF503, CADPS2, RPS6KA1, TSPOAP1, CKAP2L, LONRF2, EPHA6, CCDC150, ABCB5, CABLES2, DKK2, NHLH2, FBLN7, FCGR3A, RUNDC3B, CCL14, SPINK6, PRAME, CBX5, ALKAL2, MAP3K9, DBNDD1, NKX2-5, H1-5, ACTA2, GPC3, MINAR1, CCNF, FOXC1, TREM2, SNTG1, SYT4, MORN5, ST14, RUNX2, RSAD2, PRL, CEBPG, DNAH11, COCH, FAM169A, NOL3, MYO10, RFC3, DIRAS3, ZNF724, CCL19, PTPRT, LGALS2, KANK4, CCL2, ANKRD24, FBP1, SAC3D1, CBR3, PRKAR1B, DGKB, C9orf40, LSMEM1, POC1A, SULT1C2, TMEM238, RANBP17, CFAP53, PLEK, WNT5A, DENND2D, ADAMTS4, SPINT2, OSBPL3, MMP1, HSD17B2, STARD5, DBF4, C5orf34, TMEM204, AGTR1, SLC39A8, ENHO, SH3RF2, STMN1, FBXO41, ADCY1, LMBRD2, C7, C1QC, TPD52, CACNA1C, RAD51AP1, SSC5D, SLC16A5, WARS1, CDT1, ACTA1, RASL10B, AVIL, EEF1A2, NCF2, KIT, RBMS2, CD68, MKI67, HIF3A, HAS2, GPR176, FBXO5, LMO7, EDIL3, SPIB, SLC16A9, MZT1, GALNT6, NDRG4, RELT, ALPK2, FYB1, ARHGAP30, APEX2, LETM2, SCN8A, SDS, RGMB, IL32, NEB, PIMREG, IER5, MNDA, GABRB2, POU3F1, SCG5, CIT, IZUMO4, ADORA2B, INPP5A, SALL4, TTK, HRH2, S100A2, SLC4A8, KRT18, TGFB3, TNNT1, SAPCD2, GATA2, POLR1G, CXCL9, PPARGC1A, YWHAH, RAB11FIP2, IBSP, OLFML2B, DNMT3B, IDUA, ENTPD1, SPARCL1, LAGE3, ZNF620, MYZAP, IMPG2, RYR2, STXBP2, TUBA3D, COL8A1, RPE65, LRRN3, C1QA, TSPAN10, RNF43, PIEZO2, ST18, ATP10A, CLSPN, HOOK1, PTCHD4, ATP2B3, KIF18B, ITPRIPL1, ZNF280B, C1QTNF3, PRDX4, DLX4, CEP55, DAND5, PDE4B, ADA, MCM6, LMO1, TNFSF4, ARHGAP28, SLC12A8, BCL11B, CD52, MUC1, RASSF4, POLQ, GPC6, NLGN1, LRTM3, ICAM1, PITX2, TEDC2, EYA2, CNTNAP2, MYBL1, COL4A5, NCAM2, CYTIP, KNSTRN, ST8SIA2, HSD17B13, TYMS, HOXA11, MCM10, NRN1, FOSL1, CEND1, ELL2, DCST2, NT5M, ASIC3, DCAF4L1, CORO2A, CA2, C4orf54, SLC16A10, HMGB2, GASK1B, CD3E, UCP2, MKX, CD48, ZGRF1, TNS1, LHX2, MME, LY6K, MASP1, CAMK2N2, SLC38A3, PTPN7, TNFAIP6, ASPM, F13A1, ARHGAP10, DLX1, FABP4, CDC6, CD38, HPN, FBXO43, NKD1, ATP8B4, CDCA2, CCDC137, NOD2, SH3BGRL3, DSN1, NTF3, FPR3, CLEC3B, TTC9, ITGA2, C16orf95, CENPU, FOXP3, SKA1, UAP1, CXCL11, SAMSN1, SIM2, CCNB2, ADGRG2, COBL, ASF1B, IQGAP2, MCM2, HHIP, USP18, GINS4, NCR3LG1, TRAT1, C16orf89, CDC25A, SLC6A17, BRIP1, TRPC3, ARK2C, FAM81A, CYBB, MATN2, AURKB, NHLH1, PLA2G7, TACC3, DRAXIN, EFCAB8, COL11A1, EME1, CENPN, FUOM, EYA1, GRID1, TPX2, CEP85, LMNB2, TPSB2, JAK3, TRAF4, ONECUT2, EPDR1, RASGRP1, RNF175, PDE5A, DMRTA1, TRIP13, NAA50, ZDHHC1, MITF, SERPINA1, TFPI2, NPY1R, NDE1, H1-2, RRAGD, EDNRA, JCHAIN, SMOC2, ALG6, VXN, H2BC7, CCDC18, FANCE, TNFSF15, TCF23, DSCAML1, GINS1, ZDHHC12, MYBL2, KCNJ2, SACK1G, ISG15, TRIB3, GPR22, C3orf52, RSPO2, PCLAF, YPEL1, SFRP2, RAD51B, LYNX1, EMX2, TMEM51, HIF1A, GALNT12, NYAP1, STC2, HOMER2, PLK5, ENO3, CDCA4, LINGO2, CENPH, WWC1, STOX1, APOBR, DDX39A, HOXD13, KRT15, AOC3, PCK2, GEN1, PDE3A, HOXC9, FHAD1, JPT2, H2AC20, GGACT, RAP1GAP, ACOT7, DGAT2, PSD, MSR1, FOXA2, FANCD2, PRND, E2F8, CD8A, CLGN, CD151, HMGA2, BLM, RNF183, CENPF, YBX2, FSD1, ANKRD18A, HENMT1, HSF4, MYH15, NNMT, CYP26B1, BRINP2, IGF2BP3, DNAH14, MARVELD3, CAPN11, TEDC1, C19orf38, CCL3, SMC1B, PLAU, NEMP1, CPM, CDC7, NCAPG2, TRAF1, CD81, TIMELESS, TMEM156, CPA4, LIG1, ARL6IP1, TMEM176B, PRR16, SLBP, LPL, ALDH1L1, CCL5, ZWINT, CDKN2B, ZC3H12B, NEK10, RAD18, CPT1C, CABP1, WDFY4, FMNL1, MFSD2A, ERCC6L, SNX22, DNMT1, GCHFR, HAUS8, SPDL1, UBE2T, GTSE1, TTF2, ATP6V0E2, IGFBP2, BRME1, NAT1, SDC1, HJURP, BORA, CRABP1, DYNLT5, APLP1, MMP12, ANKRD62, MGAM, CDK1, AIM2, PGP, CD2, HSPA1A, IDO1, SH2D3A, DIAPH3, PHGDH, IGSF6, DSG2, C3, CDKN2D, CNIH2, CKAP2, VRK1, CDC25C, CGAS, FZD6, ATAD2, CDCA8, NIPAL4, HIVEP3, SPECC1, MTHFD1, TBX18, E2F7, EN1, GRIN2B, NUF2, PLCL1, FIRRM, CEP15, CAMK2B, PTPRC, CH25H, LANCL3, PCDH10, GRAMD1B, TSTD1, GPR146, SYT10, CPNE7, SPATA18, SOCS4, DNAH8, BRCA2, GRB14, SIGLEC15, KCNB1, CELSR3, CD83, PCDH9, ABCB9, NKX6-1, DHCR24, MAD2L2, CIB2, TECR, ABHD17C, SCN7A, CORO6, INSRR, PSMC3IP, USP26, RPP25, CASZ1, NUDT10, CKS2, MLXIPL, HOXC13, PRLHR, VAV1, SOX8, KLF2, RIPOR1, TROAP, TMSB15A, E2F1, RFC4, LOX, DEPDC1, E2F3, MYO1G, CADPS, CES4A, KCNJ15, PODXL2, CRB1, TNFAIP2, LGI4, PBX2, UNC5C, LDB1, MGME1, LRIF1, METTL6, SLC6A6, EXTL1, EGFL6, C2, BMAL2, RAB39B, BAALC, LIMS2, FANCA, PLIN4, SLCO5A1, NUSAP1, H2AC14, PPDPFL, TIFA, CFAP20DC, PDZD7, AGTR2, NDP, STAMBPL1, CD3G, HTR1E, CCDC69, CDH2, RAET1E, FMN1, SMCR8, CCL11, RMI2, BICDL1, DES, ATP8A2, BUB1, FEN1, MYOZ3, DLX6, PTGER3, BDKRB2, TRIM7, CHML, ANGPTL4, RERG, COL4A6, DEPDC7, MX2, RAPGEF3, SGO1, GSC, DTL, CTSV, LIMCH1, CIITA, CIP2A, CITED1, HELLS, RNF157, CFB, KPNA2, MYO19, GSTM3, CCNB1, RAD54L, UNC13A, FAM111A, FCRL5, MCF2, ANK1, GATA5, ANLN, KIAA1217, H2AC21, PTPN3, DPYSL5, DARS2, SGO2, KIF24, WDR76, ARG2, PRDM8, FAM111B, PMAIP1, MCM8, LMNTD2, SRXN1, PAQR4, CCNE1, LRRC17, THRB, INHBE, VTN, SLC39A2, DGCR6, TIGIT, EPB41L4B, PGF, ENC1, CHI3L1, EPHB2, TACR2, PARPBP, KNL1, MESP1, BTNL9, S100A9, PAK5, SEMA3D, FANCI, SMTN, SCARA3, SIGLEC1, PDK3, LILRB1, BMPR1B, MTBP, TOX, PSAT1, RUNX1, ADGRE1, SLC16A3, PNPO, CDH18, BIRC5, RBFOX3, DPP6, CD300A, DOC2A, CTHRC1, ABCA7, MCM3, IL1RN, SMYD3, LAPTM5, MMP13, GAS2L3, LAG3, PKIB, RAD51, FCER1G, PDGFD, PASK, SACK1H, SLC7A5, APOC1, SLX4IP, CENPM, CSMD1, DHCR7, MYOC, HIGD1B, IRX5, AQP7, SMC1A, HSD17B6, ATP2A3, STK17B, BIRC3, H2AC12, CDA, SERPINB8, CPLX1, CBLN1, PYCR3, NIM1K, ACAN, BEX1, RAB3IP, PTCHD1, CCSAP, TESMIN, HIVEP2, PTPRN, DHFR, FRMD3, MYB, SP5, RFC5, CLDN1, AKAP5, BCAS1, CTF1, EDA2R, SNX20, BCL2A1, ITGB7, MTFR2, LYPD1, MND1, DIPK2B, PLK1, FXYD2, RAB3B, NHEJ1, NOSTRIN, BRCA1, SKAP2, NPR2, BCL2L11, NANOS1, STRIP2, POSTN, TMEM231, IGFN1, ABCA1, DOCK3, PRR5L, TNFRSF11B, ILDR2, SORCS1, NEIL3, HROB, NT5DC2, LIPG, MOCOS, TMCC2, TRNP1, OGN, LRAT, BRINP1, GJC2, SERTM2, SLC27A6, NEFH, C1GALT1, VAV3, TFCP2L1, DSC2, STEAP1B, GPAA1, KIF20A, APLN, WT1, BAG2, KLHDC7B, SHCBP1, ABCG1, CFAP221, CMYA5, SIX1, FXYD6, DDX11, SHMT2, RBM47, TBX4, GADL1, CXCL8, CD53, CNTNAP3B, COXFA4L3, SVIL, SHISAL1, NCAPH, NRTN, KMO, TNFRSF21, SKA3, EFHD1, CD44, FMO3, KIFC2, MX1, CENPO, SYCP2, SLC25A10, AKR1B10, RECQL4, CDCA5, BMPER, RIMS1, RRAS, APOD, USH1G, B3GAT2, SLITRK5, KCNT2, LYZ, MILR1, ARSI, SH2D4A, PRELP, TENT4B, HSPB6, GRIK2, HOXB7, CDKN3, ZNF311, ENPP4, CXCL3, RIBC2, FST, HPSE, CDKN2A, HHIPL2, MANEAL, STON2, GBP5, PRC1, RACGAP1, PRIM1, LRP8, SFMBT1, CLU, SPC24, ADRA2C, PIK3R1, MCUB, CD86, AFF2, MAMDC2, SPAG17, KYNU, ADCYAP1, PIF1, HOXB5, CTTNBP2, TANGO2, NPTXR, FOXM1, COL8A2, HRK, CALHM6, ZCCHC12, NFE2L3, SACK1D, PLPP4, CRYBG1, IL1B, SMC4, NPTX2, CD300E, PCSK1, WSCD2, CCL8, BUB1B, ACYP1, FANCB, PPM1E, SEL1L3, ATOH8, CCDC138, ANKEF1, IKZF3, IL4I1, CHAF1A, OPN3, SPC25, MARCO, SHOX2, CENPK, XRCC3, IFI44, CENPE, EML6, KIF2C, TUBA1B, NCAPG, RIPOR2, SEPTIN3, KCNN3, ZYX, VSNL1, ABCC3, IQGAP3, PABPC1L, HTATIP2, FAAP24, RFLNB, ABCG2, MARCHF1, CCND2, CHAC1, BDNF, IL34, DHRS13, RASL11B, PNPLA3, FOXD2, RGS7, PRSS12, UBE2C, TMEM97, WDR62, ELK1, BAMBI, PEG10, ANGPT4, ANTXR2, LRRC45, IL7R, COL7A1, SMC2, OSBPL6, FAM133A, TARS1, SHMT1, IGSF9, NETO2, PLP1, RRM2, SAP30, PGM5, VWDE, SLAMF7, CCL18, C1QL4, KIF20B, FAM107A, ERI1, SNTA1, BRI3BP, TICRR, CCR7, CCR1, C8orf48, CCP110, TUBA1C, BBC3, KERA, BDKRB1, TAFA5, CD226, RPA3, GLDN, STEAP3, GIPC3, KNDC1, HOXB9, DLGAP5, FAT4, PDLIM7, ACTN2, EPHA4, FBXO45, NUDT1, VMP1, EFNB3, CALHM2, SSTR2, PODNL1, PROM1, ZNF217, AQP1, CCDC15, PRDM11, ORC1, LOC122539214, STK32B, LYPD6, PIPOX, ADM, RGS6, OTX1, KIF18A, DSC3, POLA1, RFX8, CATSPERT, CHEK1, XRCC2, PLA2G2A, CNTN2, SUV39H1, NDC80, IFT25, OAS3, CDKN2C, NABP1, SYTL1, TNR, PXMP2, BRICD5, CEP152, SMCO2, UCHL1, GABBR2, BARD1, EIF4EBP1, LMNB1, TPGS2, ANKRD18B, EZR, CNTNAP3, MCTP2, CCNE2, PAX6, PHACTR3, SLC9A7, ADRB1, ODAD3, RUMY4, TNIP3, GSTM5, CDCA7, NEURL1, PTGIS, FAM117A, SDF2L1, CDH7, QRICH2, RIN1, WDHD1, LAMC2, LILRB4, RASD1, KIF14, NCAPD3, PKDCC, TLCD4, EBP, FANCC, SLITRK6, CCDC77, LAMB3, DEUP1, MTHFD2, SPP1, TMEM179, ACOX2, GGH, RIPPLY3, CDH13, PSTPIP1, KNTC1, H1-3, PPP1R14C, MYO5B, PLS1, MCMDC2, RARRES1, ZFHX4, LRRN4CL, ROBO1, IL7, ATAD5, RAD54B, CCNO, TNFRSF9, THSD7A, DAPP1, KIF4A, CCDC190, BDH1, ELAVL2, ADGRV1, GPR19, FIBCD1, TCF19, PRKG1, NSD2, ARHGAP11A, AKR1C3, POLE2, ELAVL3, SLC8A2, ZIC4, NUAK2, CLCN4, MTTP, TMEM106C, RMI1, UPP1, FREM2, NFKBIE, OSTN, NXT2, GPRIN1, MRGPRF, TOP3B, FGF10, EPHX1, SPAG5, KSR2, NGF, COL22A1, TACSTD2, CD300LG, OASL, PDE8B, DNAH10, IL21R, AURKA, KCP, GALNT5, LURAP1L, CRACR2A, ARSJ, NDN, DCN, CRYL1, CDC20, NPIPB4, LCN6, NXPH4, ZFTA, RASGRF1, STX1A, CHST1, LRRC63, MMP9, EPO, ECT2, CXCL12, IFIT2, SOX13, IGF2BP1, GTPBP3, H2BC4, ZBTB16
Column: 44276_2025_190_MOESM2_ESM.xlsx-Supplementary_table_3-Supplementary_table_3_Differentially_expressed_genes_in_uterine_leiomyosarcomas_compared_to_uterine_leiomyomas_and_normal_myometrium

Genes (1509): PAQR4, RRAS, SYT10, FAAP24, ADAMTS4, TRPC3, PARPBP, CLU, CXCL12, SPINK6, SIGLEC1, SLBP, PDE3A, C3, EDA2R, SLC25A10, C21orf58, SCN8A, CD300E, VAV1, PSAT1, SPSB4, RPS6KA1, TPGS2, PGM5, NRN1, NFE2L3, SLCO2A1, ATOH8, JPT1, GALNT10, IFI30, NEMP1, ZDHHC1, KCP, GPR146, WDHD1, GADL1, DNMT1, C4orf54, ZNF620, NUDT1, MELK, ANK3, NUAK2, H1-5, ECE2, RASD1, STMN1, CDC7, SOX13, SLC9A7, MYO19, HSPA1A, CLCN4, TICRR, HTR1E, WT1, TMEM51, FANCC, ST14, NUSAP1, ADA, HSF4, TIMELESS, SUCLA2, C7, SNTG1, KLF2, KRT7, CA2, SLC27A6, ADCY1, PRRG4, CDK2, TNNT1, ADGRE1, CCR5, CH25H, GBP5, ABCB5, BDNF, CCNB2, CCNB1, CDKN3, CD8A, RASL10B, CEP15, LRRC45, HIVEP3, GIPC3, CCDC18, SMC4, HSD17B6, BAMBI, PDE5A, RIPPLY3, FANCE, KIF20A, TNFSF15, RAB3B, TMEM176B, FABP4, SLC16A5, SSC5D, IMPG2, NIM1K, MTCL1, NABP1, PLK1, TNFRSF11B, ACOX2, TSTD1, MAT2A, PAFAH1B3, SCUBE3, CD151, NCAPD3, JAK3, MCM2, EFNB3, NYAP1, ATP2B3, PATL2, KANK3, MGME1, CYBB, CCL3, NPTXR, TMEM37, CCL18, BMAL2, HEY2, FANCG, SCARA3, ADRA1D, UBL3, CASZ1, CENPE, RASSF6, RGMB, PODXL2, SFMBT1, UNC13A, MGAM, UNC5C, MX1, NCF2, CD300A, POLQ, RAB3IP, AQP7, CENPM, CGAS, DSC3, DEPDC7, POLR1G, STON2, PDK3, WDR49, IL10RA, IGF2BP1, LRRN3, TIFA, FANCI, DEPDC1, ROBO1, HRK, SERINC2, TPD52, RAD54B, CCL3L3, MYL4, SLC5A12, GINS4, RAD54L, COL11A2, TSPAN33, SYTL1, POLA1, RANBP3L, HRC, NUF2, PRDM11, TOP3A, DGCR6, MCM4, ARHGAP11A, TRAF1, RIPOR2, TECR, CIITA, CDH13, SPHK1, THRB, ATP6V0E2, KCTD16, PBX2, FOXM1, CBLN1, HMGA2, MMP12, TKT, H4C8, LCP2, SCN7A, CKS2, C1QC, CTTNBP2, PKIA, IL4I1, SLC12A5, CHST6, F2RL2, XRCC3, SPAG4, UAP1, DCAF4L1, TGFB3, RAC3, SNX22, DOC2A, C3orf52, LILRB1, APBB1IP, FBXO43, ST18, ARX, NEFH, VMP1, LMO7, SLC2A9, TRIB3, USP18, CCNE2, CENPI, EPDR1, RMI2, EXTL1, B3GAT2, CDH1, GATA2, BMP2, EXO1, TRNP1, ZNF503, NEB, MCM6, LURAP1L, CCR7, FAM111A, PRKG1, CDKN2A, FOXD1, HAS2, EIF4EBP1, UBE2S, VSNL1, CD52, MYB, MITF, TMEM156, NHEJ1, HAPLN2, PRL, PITX2, PTCH1, CDCA2, SMOC2, TNFRSF9, CD44, LRRC8E, ARL6IP1, SLC7A5, KIT, FST, CRYL1, TYMP, SOCS4, STOX1, SSTR2, CHRDL2, RGS7, ABCC3, EEIG2, ADAMTS8, ANLN, ITGA2, MND1, PDGFA, SLAMF7, C9orf40, HHIPL2, ZWINT, PSD, FAM117A, TMEM97, DNA2, ERI1, MYEF2, FAT4, EN1, NXPH4, PTPRT, ALPK2, DAPP1, TMCC2, C8orf48, LRRC63, ALKAL2, MAFB, CXCL5, HROB, IL21R, MAMDC2, SMCR8, MGAT5B, FREM2, ADGRE2, CNTNAP3, FAM133A, DNAH14, CEP72, ZDHHC23, PIMREG, SP140, ORC6, CD86, ZNF217, APLP1, LGALS2, SDF2L1, OTX1, LMNB2, LRRC4B, SLC5A7, MCM5, PRR5L, MZT1, KIF15, EZH2, XYLB, SLX4IP, BICDL1, GRHL1, RPP25, ABCG2, ZFTA, ADRA2C, NETO2, CEP152, CCDC152, PRC1, CEP55, MANEAL, YBX2, ENPP4, KIF18B, FXYD2, ARK2C, TEDC1, GPC6, RAP1GAP, CXCL8, CDH18, GTPBP3, KIAA1217, KCNT2, UBE2T, KIFC2, DNAH10, FIBCD1, MLXIPL, FANCD2, SPRY2, ABCG1, LIG1, PCLAF, GALNT12, ANP32E, CEP131, ARHGAP10, PHACTR3, AOC3, ST8SIA2, HPN, RERG, DHCR24, CCDC80, OGN, ATP8A2, TPSB2, GGACT, SEPTIN3, CHI3L1, LPL, MMP13, SGO1, GPAA1, H2AC12, ONECUT2, POLE2, KIF20B, CPLX1, DRAXIN, LRRN4CL, UBE2C, EEF1A2, STIL, EPHA4, TRAIP, EPHB2, TIGIT, HOXC10, SLC10A4, CCNO, ZFHX4, SBSPON, FBXO5, LIFR, FBP1, MRO, KIF24, OGDHL, SLFN13, MESP1, AFF2, BCL2L11, KCNN3, ADM, ANKRD18B, TPX2, TAGLN, DNMT3B, COL22A1, ARHGAP28, TRABD2A, ABCB4, FHOD3, LGI4, LIMCH1, SERTM2, F13A1, SH3BGRL3, KMO, GPC3, ATP2A3, SPATA18, SFRP2, TNFSF13B, NRTN, TSPAN7, CHST1, MAD2L2, CBR3, RPE65, KIF18A, NID2, STK17B, PRKCQ, FAM111B, LAGE3, CEP85, UCHL1, CRYBG1, LCN6, MKX, SPP1, TEDC2, ANPEP, IQGAP2, RNF43, IQGAP3, RASL11B, TBX18, REEP2, MAD2L1, ENO3, RAD18, AKAP5, TEX15, NNMT, UHRF1, TRAF4, RAB11FIP2, DSCAML1, GJC2, APOBR, NIPAL4, TYMS, HPCAL1, ADGRG2, TBX4, KIF14, RNF175, RAET1E, NLGN1, DIRAS3, FBLN7, DOCK3, CYP26B1, KLHDC7B, TRIM7, FSD1, FCRL5, CABP1, PSMC3IP, NCAPH, KCNB1, CDC45, CCR1, GINS1, ILDR2, PLCL1, CDCA7, CORO2A, RFC4, MARCKS, NKX6-1, ANGPTL4, GALNT5, RASEF, SPAG17, AIG1, RECQL4, IZUMO4, INCENP, KRT15, RSPO2, ZC3H12B, CAMK2B, PDLIM7, RAB39B, CHAC1, CLSPN, SAC3D1, QRICH2, CEND1, CDCA5, RAPGEF3, PSRC1, TFEC, STC2, DPYSL5, USH1G, ADM2, PGR, GRID1, H2AC11, FBXO41, PRPH, EVI2B, CCDC15, ITGB3BP, NPTX2, SHISAL1, MKI67, PBK, DIAPH1, AURKB, COBL, CNIH2, CXCL10, MSR1, RPA3, ZIC4, GALNT6, POC1A, DPP6, SLC16A9, MMP3, SHANK2, CCL2, TESMIN, ARG2, SLC22A15, TACSTD2, DLX6, THBS4, ISL1, NUDT10, GREB1, CNTN2, CAPN11, THSD7A, TFAP2A, IQCC, FUOM, LOX, SEL1L3, ITPKB, IKZF3, SYT12, SLC4A7, CCSAP, KIF2C, VXN, SLCO5A1, TRIP13, BEGAIN, TACC3, VRK1, ZFP69B, DNAH11, IDO1, BIRC5, FOXA2, ANKRD18A, CFAP20DC, RBFOX3, TNR, NEK2, IFT25, CCDC190, IGF2BP2, ANK1, OSBPL6, SKA1, PABPC1L, SH2D4A, HOXB5, GPR22, ISG15, RASGRP1, SYN1, NGF, COXFA4L3, FANCB, DHFR, PAK5, SPINK13, PKMYT1, CDH12, CCDC138, ASRGL1, RUNDC3B, RDH10, KNTC1, DDIAS, PCDH10, NUP210, TACR2, CCDC77, ST6GALNAC5, CYP4X1, SLC39A8, EML6, IL1B, NDN, GPR19, PPP1R14C, TOPBP1, RFC2, BTNL9, ITPRIPL1, ASIC3, GPR176, C16orf95, E2F3, AGT, PKIB, CENPA, KATNAL2, COL8A2, REV3L, PTTG1, CFAP53, PNPO, CLVS2, SEMA3A, MUC1, SKA3, FCGR3A, ZNF724, SKAP2, TK1, C1QB, GINS2, MYO5B, CTHRC1, CALHM2, SOX9, GATA5, BUB1B, PRAME, LY6K, BDKRB1, LONRF2, CACNG4, NPL, DEUP1, DYNLT5, LHX9, MX2, CYS1, HSD11B2, PDE8B, PNPLA3, KIF4A, SLC16A10, MYO10, TXLNB, MYBL1, DCN, MCM10, ANKRD62, KNDC1, BBC3, CHAC2, FOXC1, ARHGAP30, NEURL1, APLN, MTTP, FUT8, ZGRF1, CES4A, RYR2, ITGB7, COL7A1, FRMD3, WARS1, APBA2, HOMER2, MYO1G, HOXA11, PDZD7, NHLH2, SAPCD2, IL7R, SYCP2, ANO3, AKR1B10, ABTB3, OASL, EPHX1, IGFN1, ZNF726, KIF23, SLC20A1, NT5DC2, C19orf38, RELT, SPECC1, DCDC1, PRND, OPN3, ARSI, CEBPG, OIP5, CIP2A, HMMR, MT1A, S100A2, DIPK2B, RBL1, CORO6, HSPB7, DEPDC1B, JCHAIN, POSTN, CCNF, HOXC13, HENMT1, CHD5, COL8A1, DES, MYOC, TLCD3B, TMEM132C, COL19A1, TUBA1B, TNS1, KCNJ2, ADRB1, ABCA7, PLK5, FAM107A, NTF3, ACP2, NDC80, GMNN, CDC20, APOD, SRXN1, CSRP2, OSBPL3, BAG2, SH2D3A, PEG10, KIF22, TTK, PMAIP1, CDC6, MTHFD1, FBXO45, OAS3, IGSF9, LILRB4, USP1, FAM81A, PDGFD, TTF2, TMEM108, STEAP1, GRIN2B, PLPP4, TANGO2, ACYP1, TFR2, CENPF, TTC9, FAM174B, CCDC137, ACTA2, DAND5, SHCBP1, SLCO1C1, TRIM59, KRT18, CENPN, RIPOR1, COL4A5, CADPS, SBK1, TSPAN10, FXYD6, TOX, FOXP3, ARSJ, ADORA2B, DMRTA1, UPP1, GRAMD1B, NEK10, SORCS1, LIMS2, RNF183, OSTN, HORMAD1, CDCA4, TROAP, HAUS8, MTFR2, PTCHD4, NEIL3, HIVEP2, PLIN4, XRCC2, AKR1C3, KSR2, E2F2, TIPE3, HTR2B, EPO, CIT, CCL19, IL33R, CHRDL1, IDUA, VTN, TP73, CD48, PIPOX, CSTA, CD300LG, CCL5, PASK, ZDHHC12, PTPRC, HJURP, NTNG1, MAP3K9, CCL11, NAA50, SUV39H1, ZYX, EYA1, DGAT2, INPP5A, ZWILCH, STEAP1B, SOX8, NCR3LG1, H2AC20, PTGER3, HSD17B2, SESN1, H1-3, TUBA1C, DDX39A, CD81, VAMP8, CYP2S1, MILR1, BRCA2, PCDH9, TMEM231, FGF10, ADAMDEC1, DBF4, SACK1G, PLP1, ADAM32, PODNL1, ACTN2, RFC3, TLCD4, GRB14, SULT1C2, WDR76, IL32, CLDN1, TNIP3, SAP30, CDK1, FAM184A, PTPN7, NPIPB4, FXYD1, ELL2, NCAPG2, ENHO, CFB, MCM3, HIGD1B, ZMAT3, EMC9, DOCK5, PTGS2, DLX4, STAG3, RBMS2, SALL4, LRRC17, DLGAP5, MYH15, HRH2, TAFA5, RUNX3, RACGAP1, MYOZ3, SLC6A6, CENPO, SUV39H2, E2F1, ASPM, ASF1B, ATAD5, ANGPT4, CCDC34, PIEZO2, KCNMA1, FANCA, STARD5, NMU, MCMDC2, MMP1, SLC8A2, CATSPERT, NSD2, MOCOS, MCTP2, KIFC1, ZNF280B, SLFN11, CLGN, NDRG2, CDC25C, RMI1, RAD51, HSPB6, COL11A1, FOXD2, NCAPG, MORN5, METTL6, CCP110, ACOT7, EFNA5, CENPL, DMRTA2, TMEM204, ANKEF1, NOD2, EZR, ANKRD9, CHEK1, FIRRM, MATN2, DLX5, SPC24, LYNX1, APEX2, COCH, TMSB15A, LANCL3, CRACR2A, CDCA8, ELAVL2, GEN1, ATAD2, MYBL2, OLR1, FHAD1, MYO3A, DHCR7, CFAP221, IRX5, C1QL4, TMEM106C, BRINP1, YWHAH, KPNA2, PYCR3, MARCO, RNASEH2A, CCND2, MCM8, TNFAIP2, BCL11B, SACK1H, ANOS1, LYPD1, BRICD5, ICAM1, ERCC6L, STK32B, SMC1A, SLC38A3, FAM169A, BMPR1B, PBX4, FEN1, IGFBP2, ECT2, USHBP1, ORC1, SHOX2, MMP9, TRIM14, GLIS3, SPINT2, LMNB1, THEMIS2, ZNF311, LRTM3, SVIL, ATF5, SGO2, CHML, EME1, BRI3BP, GSC, SELP, SCD, BUB1, BDKRB2, APOC1, LIPG, ODAD3, ABCB9, RRAGD, AGTR2, PCSK1, ZNF385A, NHLH1, CTF1, IRX3, TUBA3D, HMGB2, GABRA4, CCDC150, PRELP, NKX2-5, SP5, RRM2, BICDL2, RTKN2, CPM, CENPU, TMEM179, GCHFR, PLS1, FMN1, CACNA1C, KYNU, EFHD1, MFSD2A, GLDN, CD3E, SEMA3D, ERI2, SPC25, HOOK1, RAD51B, RIN1, DIAPH3, LRIF1, TRAT1, PRR16, BCAR3, CCNA2, LEFTY2, PGP, PAX9, SH2D2A, SYT4, LAPTM5, CAMK2N2, NFKBIE, ZCCHC12, PRG4, TMEM238, CD83, CPNE7, LAMB3, SNTA1, H2BC4, ZIC2, GABBR2, LTB, C1QTNF3, ATP8B4, CMYA5, SIM2, SIGLEC15, IGSF6, PKDCC, CNTNAP3B, CXCL11, LTBP4, TFCP2L1, VEPH1, MRGPRF, SERPINA1, EMX2, SMC1B, BORA, SNX20, DNAH8, RAD51AP1, MARCHF1, SYTL4, SLITRK6, IGF2BP3, MTHFD2, EYA2, NCAM2, CRHR1, HTATIP2, PPARGC1A, SHMT1, ACAN, S100A9, ABCA13, SLC4A8, HSD17B13, RARRES1, PRDM8, ENTPD1, KNL1, DTL, CDA, SIX3, CD68, SDC1, SLC9C2, POU3F1, NXT2, CDC50B, PHGDH, CHAF1A, RNF157, FBXL16, CIB2, PNMA2, C1QA, H1-2, SHANK3, TUFT1, NOL3, RIBC2, STON1, ELAVL3, FAM20A, NMNAT2, ALDH1L1, SLC43A3, SACK1D, ABHD17C, WNT5A, KANK4, LRAT, RSPO3, DSC2, HOXB7, VAV3, WWC1, CDCA7L, PXMP2, BIRC3, VWDE, GTSE1, GAS2L3, DBNDD1, TCHH, PTPRN, PTCHD1, CCL8, HOXD13, PGF, PCK2, PTPN22, LINGO2, SHMT2, KIF11, FYB1, PRDX4, CTSV, ELK1, JPT2, PSTPIP1, CDKN2D, RGS6, EPHA6, TINAGL1, INHBE, CNTNAP2, GPRIN1, DARS2, DNAJC22, BCL2A1, RFX8, CFAP58, LETM2, E2F7, HOXC9, RFC5, NPY1R, CAMK2A, STRIP2, CDH2, B4GALNT1, MSH2, HK2, PTGIS, BRINP2, SPDL1, RASGRF1, FRMPD4, MASTL, LYZ, H2BC7, SOX6, GGH, IQUB, CLEC5A, MNDA, SLITRK5, NAT1, TNFAIP6, LSMEM1, USP26, CPT1C, KNSTRN, BANK1, ATP10A, MYZAP, SCG5, H1-1, IFIT2, ZBED3, HPSE, H2AC14, ACTA1, STXBP2, TENT4B, CDCA3, NKD1, NCOR2, HHIP, RBM47, BRME1, DSN1, CCNE1, CDT1, ESCO2, RASSF4, CD38, CSMD1, SGIP1, FMNL1, IL2RG, CKAP2L, PLEK, DMTN, RSAD2, DDX11, CHAF1B, NDRG4, HMGB3, LOXL1, IL7, CRABP1, PPDPFL, KCNB2, CD226, BAALC, CCDC69, BRIP1, PIF1, CBX5, PLK4, DENND2D, LYPD6, RNFT2, TNFRSF21, CCL14, IBSP, OLFML2B, TSPOAP1, SAMSN1, ANTXR2, CD3G, C5orf34, E2F8, MARVELD3, CXCL1, DNAH5, TCF7, PRKAR1B, KERA, GNB4, FOXO1, LAG3, BCAS1, POLA2, LDB1, CXCL3, MINAR1, CENPQ, MASP1, GALNT18, DHRS13, H2AC21, WDR62, CD2, CALHM6, CABLES2, PRR11, ALG6, IL34, MCUB, YPEL1, KCNJ15, SORBS1, NOSTRIN, PROM1, DSG2, HLF, GABRB2, ZBTB16, SPARCL1, ATP8B3, SPRY1, FOXG1, CENPH, CADPS2, IFI44, SLC12A8, TREM2, CELSR3, AVIL, AQP1, PTPN3, SH3RF2, MTBP, SDS, CPA4, EPB41L4B, RUNX2, UCP2, PRSS12, SMCO2, ARHGEF3, SMC2, CDKN2C, TNFSF4, ZNF367, SPAG5, LMNTD2, LMBRD2, ADCYAP1, LAMC2, PDE2A, STX1A, SLC39A2, HELLS, EFCAB8, FCER1G, ARL4C, MAP4K1, ESPL1, DGKB, FZD6, EBP, GASK1B, COL4A6, BARD1, IER5, PLA2G2A, INSRR, HAP1, TFPI2, DLX1, NANOS1, TMPO, IL1RN, PIK3AP1, HOXB9, AGTR1, TOP2A, SMYD3, PLA2G7, CXCL9, EDNRA, HIF3A, C1GALT1, BMPER, STAMBPL1, APOE, AIM2, RUMY4, NDP, RUNX1, ULBP1, PLAU, C2, CDKN2B, ANKRD24, ADAMTSL5, GDF10, DCST2, TCF19, LMO1, TARS1, CDC25A, AURKA, SLC6A17, ENC1, AKAP1, CENPK, PDE4B, ADCY7, NDE1, SERPINB8, ABCA1, GSTM3, CKAP2, CNN1, EGFL6, BRCA1, TCF23, WSCD2, PRIM1, GSTM5, C16orf89, HS3ST3B1, MME, CYTIP, LRP8, SPIB, CITED1, TOP3B, PRLHR, SMTN, TMEM255A, MNS1, MRPL37, PPM1E, BDH1, FPR3, CLEC3B, FOSL1, PRKDC, NT5M, CD53, BLM, STEAP3, HIF1A, CRB1, TRIM46, RIMS1, FMO3, ADGRV1, RRM1, GRIK2, RFLNB, WDFY4, SLC16A3, PIK3R1, PAX6, LHX2, BEX1, CDH7, EDIL3, RANBP17, SIX1
Column: 44276_2025_190_MOESM2_ESM.xlsx-Supplementary_table_3-Unnamed_1

Genes (87): TACC3, NSD2, PRC1, ATAD2, CKAP2L, CCNA2, CDCA3, CLSPN, CENPK, TOPBP1, KIF11, HELLS, KIF15, HJURP, UBE2C, BRCA2, KIF23, CENPF, SKA1, MELK, TTK, CCNF, CDK1, PRKDC, CCNB1, NCAPG, CKS2, SGO2, PRR11, PTTG1, BIRC5, CCNB2, POLQ, HMMR, NDRG2, BLM, COL4A5, KIF20B, FANCI, FOXM1, ASPM, CENPE, TPX2, BUB1B, TIMELESS, PDE8B, TOP2A, KIF14, CCDC18, MAD2L1, NUF2, KNL1, GTSE1, CEP55, COL4A6, CDC7, ZMAT3, SGO1, GAS2L3, EZH2, IQGAP3, LMNB1, CEP85, ARL6IP1, DLGAP5, EMX2, SMC2, NKD1, NUSAP1, ANLN, CIT, ZNF503, ARHGAP11A, E2F8, KIF18B, MKI67, CKAP2, KIF2C, CBX5, PBK, CENPM, RAB11FIP2, SKA3, NEK2, KIF4A, JPT2, BUB1
Column: 44276_2025_190_MOESM2_ESM.xlsx-Supplementary_table_6-Supplementary_table_6_Genes_with_high_predictive_accuracy_for_tumor_classification_identified_by_machine_learning

Genes (76): KNL1, KIF2C, ZNF503, GAS2L3, SGO2, IQGAP3, BUB1, EMX2, GTSE1, CBX5, NSD2, CKAP2, KIF20B, FANCI, TOPBP1, CIT, E2F8, KIF11, BIRC5, LMNB1, ARL6IP1, UBE2C, FOXM1, JPT2, CENPM, NUSAP1, CKAP2L, KIF15, CENPE, NKD1, DLGAP5, CEP55, NDRG2, POLQ, MELK, COL4A5, HMMR, TACC3, CEP85, ATAD2, CDCA3, MAD2L1, KIF14, BUB1B, SKA1, ASPM, NCAPG, TPX2, PRC1, MKI67, SKA3, KIF23, CKS2, PRR11, SGO1, COL4A6, TIMELESS, NUF2, BLM, ARHGAP11A, PTTG1, EZH2, CCDC18, RAB11FIP2, KIF18B, CENPK, BRCA2, HELLS, PBK, HJURP, PDE8B, NEK2, CCNF, CENPF, CLSPN, ZMAT3
Column: 44276_2025_190_MOESM2_ESM.xlsx-Supplementary_table_6-Unnamed_1

Paper: PMC12572308
